Paper: PMC9601412
Gene lists read by software from the paper's tables and supplementary files (Rummagene). Names were converted to human gene symbols, whatever the organism studied; row order is not kept.

Column: genes-13-01784.nxml--Name
Caption: (Table 1 and Table 2) and nine TFs for rs3811792 SNP (Table 1 and **Table 3**)  List of transcription factors that were affected by rs3811792 polymorphism. Positive values of relative score differences on a red background indicate that the minor allele increased the TF binding probability, negative values on a green background indicate that the minor allele decreased the TF binding probability. A darker shade indicates that there is a larger differenceC AlleleSOX10SOX2MEIS2RBPJNFATC2ZNF354CNFATC3MZF1ETS1
Genes (9): SOX2, RBPJ, ZNF354C, NFATC3, MZF1, NFATC2, MEIS2, SOX10, ETS1
